Paper: PMC12406322
Source: Rummagene, which extracts columns of genes from supplementary tables. Genes are given as human symbols even where the study used another organism, and not in the table's order.

Column: IANN_A_2553930_SM3909.xlsx-Table_S7-Table_S7_Therapeutic_drug_associations_of_feature_genes_in_AKI_patients_as_analyzed_using_the_DGIdb_database
Genes (5): CASP4, CASP1, SFN, CASP8, FAS
